Paper: PMC11310871
Source: Rummagene, which extracts columns of genes from supplementary tables. Genes are given as human symbols even where the study used another organism, and not in the table's order.

Column: jcav15p4879.nxml-Table_1-Characteristics
Genes (10): CYP2C18, INMT, CYP2E1, MAOB, AOX1, KYNU, CYP3A4, ALDH2, TDO2, CYP1A2
